Paper: PMC9362915 (part 2 of 8)
Gene lists read by software from the paper's tables and supplementary files (Rummagene). Names were converted to human gene symbols, whatever the organism studied; row order is not kept.

Column: pone.0272017.s003.xlsx-Day4_-1_2_Top_I-PGLYRP2
Caption: to regulate them. A full list of genes for each path is provided in **S3**  Tables of genes in each path of the Adrb2+/+ SMARTS model.(XLSX)  Click here for additional data file
Genes (2206): AAGAB, AAK1, AAMDC, ABCA7, ABCB6, ABCC1, ABCC10, ABCC5, ABCG1, ABHD1, ABHD11, ABHD16A, ABHD8, ABI1, ABI3, ABL1, ABLIM1, ABR, ABTB1, ABTB2, ABTB3, ACAA2, ACAD10, ACAD11, ACADSB, ACAP1, ACAP2, ACAT1, ACBD4, ACOT2, ACOX3, ACP3, ACP5, ACP6, ACRBP, ACSL1, ACSS1, ACSS2, ACTN2, ACYP1, ADAMTS10, ADAMTS6, ADAR, ADCK2, ADCK5, ADCY7, ADD1, ADD3, ADGRA3, ADGRB2, ADGRL1, ADI1, ADK, ADPGK, ADRB2, ADSS1, AEN, AFAP1, AFF1, AFF3, AFF4, AGAP2, AGRN, AGTRAP, AHDC1, AIG1, AKAP11, AKAP12, AKAP8L, AKT1S1, AKT3, ALAS1, ALDH3B1, ALDH4A1, ALDH6A1, ALG1, ALG2, ALKBH7, ALOX12, AMBRA1, AMPD3, ANAPC16, ANGPTL6, ANKHD1, ANKRD12, ANKRD13B, ANKRD13D, ANKRD23, ANKRD44, ANKRD55, ANKS1A, ANKS3, ANKZF1, ANPEP, ANTXR2, AOC2, AP3M2, AP5B1, AP5M1, AP5Z1, APBB1IP, APBB3, APC, APOBEC1, APOBR, APPL2, AQP3, AQP9, ARAP1, ARAP2, ARAP3, ARC, AREL1, ARF3, ARF4, ARFGAP1, ARFRP1, ARHGAP12, ARHGAP15, ARHGAP23, ARHGAP25, ARHGAP27, ARHGAP29, ARHGAP30, ARHGAP35, ARHGAP4, ARHGAP45, ARHGAP9, ARHGEF1, ARHGEF11, ARHGEF18, ARHGEF2, ARHGEF25, ARHGEF3, ARHGEF4, ARID1A, ARID1B, ARID2, ARID3B, ARID4A, ARID5A, ARID5B, ARL10, ARL13B, ARL15, ARL2, ARL4C, ARL5C, ARMC8, ARPC5L, ARPP19, ARSA, AS3MT, ASB13, ASB7, ASCC1, ASH1L, ASXL2, ATAD3A, ATF3, ATF7, ATF7IP, ATG12, ATG14, ATG2A, ATG9A, ATOSA, ATOSB, ATP10D, ATP11B, ATP5MG, ATP6AP1, ATP6V0A1, ATP8A1, ATRN, ATXN10, ATXN2, ATXN7, ATXN7L3B, AUH, AVEN, AVPR2, AXIN2, B3GALNT2, B3GNT2, B4GALNT1, B4GALT1, BACE1, BACH1, BAG3, BAHD1, BAMBI, BANP, BAZ2B, BBS2, BBS9, BBX, BCAS3, BCAT2, BCKDHA, BCKDHB, BCL11B, BCL2, BCL2L11, BCL6, BCL7A, BCL7B, BCL9L, BCOR, BCORL1, BDH1, BEND4, BET1, BICDL1, BICRA, BID, BIN1, BIN2, BIRC6, BLNK, BLOC1S1, BLOC1S5, BMAL1, BMF, BNIP3L, BOLL, BORCS5, BPGM, BPTF, BRAT1, BRD1, BRF1, BRPF3, BRWD1, BSDC1, BST2, BTBD2, BTBD6, BTBD7, BTG1, BTG2, BZW2, C12orf57, C1GALT1, C1QA, C1QB, C1QC, CACFD1, CACNA2D4, CACNB1, CALCOCO1, CALHM6, CAMK1D, CAMKK1, CAMSAP1, CAMSAP2, CAMTA1, CAMTA2, CANT1, CAPN9, CARD11, CARD6, CARD9, CARNS1, CASD1, CASP6, CASTOR2, CBARP, CBL, CBX2, CBX7, CBX8, CBY1, CCDC117, CCDC125, CCDC137, CCDC142, CCDC166, CCDC28B, CCDC88A, CCDC88C, CCDC90B, CCDC91, CCDC93, CCL22, CCM2, CCNG1, CCNJL, CCNL1, CCPG1, CCSAP, CD163, CD163L1, CD180, CD2, CD226, CD247, CD27, CD2AP, CD302, CD320, CD36, CD37, CD3D, CD3G, CD40LG, CD52, CD53, CD69, CD7, CD79A, CD79B, CD84, CD8A, CD8B, CD9, CD96, CDC14B, CDC42SE2, CDH24, CDK13, CDK19, CDK20, CDKN1B, CDO1, CDON, CDR2L, CDS2, CDYL2, CEBPB, CELSR1, CEP131, CEP164, CEP19, CEP350, CEP57L1, CEP68, CEP95, CEP97, CERS6, CFLAR, CFP, CHCHD3, CHCHD6, CHCHD7, CHD3, CHD6, CHKA, CHKB, CHMP1B, CHMP3, CHPF2, CHRNA2, CHRNB1, CHRNB2, CHST1, CHTF8, CHURC1, CIART, CIB2, CIC, CIPC, CISH, CITED2, CKB, CKLF, CLCF1, CLCN2, CLCN3, CLCN7, CLEC2D, CLINT1, CLIP1, CLIP2, CLK1, CLK4, CLYBL, CMC1, CNN2, CNNM2, CNNM3, CNOT12, CNP, CNPPD1, CNST, COA5, COA8, COASY, COL11A2, COL20A1, COL23A1, COLGALT1, COLQ, COMMD9, CORO1A, COX14, COX7A2L, CPM, CPNE1, CPQ, CRACR2A, CREB3L2, CREBBP, CREBL2, CREBRF, CREBZF, CRIM1, CRK, CRLF3, CRTC1, CRTC3, CRY2, CSF1R, CSF2RA, CSNK1E, CSNK1G1, CSNK1G2, CSRNP1, CSRNP2, CST3, CSTF2T, CTDSP2, CTNNBL1, CTNS, CTPS2, CTSA, CTSE, CTSG, CTSH, CTSO, CTSS, CTTN, CTU1, CTXN1, CUL7, CXCL2, CXCR4, CXCR5, CYB561D1, CYB5A, CYB5R5, CYBA, CYBB, CYP2S1, CYRIA, CYTH1, CYTH4, D2HGDH, DAND5, DAP, DBP, DCAF11, DCAF4, DCAF5, DCAF6, DCAF8, DCUN1D2, DCUN1D3, DDIT3, DDX17, DDX60, DEDD2, DEGS2, DENND1A, DENND1C, DENND4B, DENND4C, DENND6B, DET1, DEXI, DGCR6, DGKA, DGKD, DGKQ, DGUOK, DHX57, DHX58, DIDO1, DIP2B, DLG1, DMAC1, DMXL1, DNAH8, DNAJA3, DNAJA4, DNAJB1, DNAJB14, DNAJB2, DNAJB4, DNAJB5, DNAJB9, DNAJC12, DNAJC16, DNAJC27, DNAJC28, DNASE1, DNASE1L1, DNM2, DNMBP, DOCK2, DOK2, DOK3, DOP1A, DOP1B, DPH1, DPP4, DPY19L3, DRC9, DSE, DSTYK, DTNB, DTWD1, DTX1, DTX3L, DUSP1, DUSP2, DUSP28, DUSP6, DUSP7, DVL2, DYRK1A, DYRK1B, DYRK2, EAF2, EARS2, EBI3, EDC3, EEF1A1, EEF1B2, EEF1G, EEIG1, EFR3A, EGFL8, EGLN2, EGR1, EGR2, EHD1, EHHADH, EID2, EID2B, EIF1, EIF1B, EIF4A2, EIF4E3, EIF4EBP3, EIPR1, ELF1, ELK1, ELK4, ELMO2, ELMOD3, ELOVL7, EMC10, EMC9, EMILIN1, ENC1, ENDOG, ENDOV, ENO3, ENSA, ENTREP3, EOMES, EPB41, EPC1, EPDR1, EPG5, EPS15L1, ERCC8, ERF, ERI3, ERP27, ESCO1, ESYT2, ETFBKMT, ETNK1, ETS1, ETS2, ETV3, EVA1B, EVI5L, EVL, EXOG, EXOSC5, EXOSC6, EZH1, F13A1, F2RL1, FAHD1, FAM117A, FAM117B, FAM120AOS, FAM120B, FAM13B, FAM168A, FAM174A, FAM174B, FAM193A, FAM193B, FAM219B, FAM220A, FAM222A, FAM3A, FAM53B, FAM53C, FAM78A, FAS, FASTKD5, FBF1, FBRS, FBXL12, FBXL20, FBXL4, FBXO10, FBXO17, FBXO28, FBXO32, FBXO46, FBXO9, FBXW4, FCER1G, FCGRT, FCHSD2, FCMR, FCRLA, FCSK, FDX2, FEM1A, FEZ2, FGD2, FGD3, FGFR1OP2, FGFRL1, FHIT, FITM2, FKBP11, FLCN, FLI1, FLOT1, FLOT2, FLT3, FLT3LG, FMO5, FOCAD, FOSB, FOSL2, FOXD2, FOXJ2, FOXK1, FOXN3, FOXO1, FOXO3, FOXO4, FOXP1, FPGS, FRAT1, FRAT2, FRMD6, FRMD8, FRY, FRYL, FSCN1, FTO, FUNDC1, FXYD5, FXYD7, FYB1, FYCO1, FYTTD1, G0S2, GAA, GAB3, GABARAP, GABARAPL2, GABBR1, GADD45A, GADD45GIP1, GALNS, GALNT10, GALNT11, GALNT2, GALNT6, GANC, GATB, GATD1, GBA2, GBP2, GBP4, GBP6, GBP7, GCC1, GDF3, GDPD3, GEMIN4, GFER, GFOD2, GGA2, GGA3, GGT1, GHRL, GID4, GIGYF1, GIGYF2, GIMAP1, GIMAP6, GIMAP7, GIMAP8, GIT2, GLCCI1, GLRX2, GLTP, GLYCTK, GMFG, GMIP, GNA12, GNAS, GNB4, GNE, GNPTG, GOLGB1, GOPC, GORASP1, GP5, GPATCH2, GPATCH2L, GPR107, GPR132, GPR146, GPR174, GPR18, GPRASP1, GPRASP3, GPSM3, GPT, GRAMD1A, GRAMD4, GRAP, GRAP2, GRHPR, GRIFIN, GRINA, GRIPAP1, GRK6, GSDMD, GSE1, GSTK1, GSTM1, GTF2I, GTF2IRD2, GTF3C4, GTPBP2, GUCD1, GYS1, H2AC20, H2AC25, H2AZ2, H2BC21, H6PD, HAAO, HABP4, HACD1, HACL1, HACL2, HAGH, HAGHL, HARBI1, HBP1, HCK, HCST, HDAC10, HDAC4, HDAC5, HDAC7, HDAC8, HDGFL3, HECA, HECTD2, HECTD3, HELZ2, HEMGN, HEMK1, HERC2, HERC3, HES1, HES6, HEXA, HEXD, HEXIM1, HEY1, HGH1, HID1, HINT3, HIPK1, HIVEP2, HIVEP3, HMBOX1, HMG20A, HMGN1, HMGXB3, HNRNPF, HPCAL1, HPGD, HPN, HS1BP3, HSBP1, HSD11B1, HSD17B10, HSD17B11, HSD17B8, HSD3B7, HSH2D, HSPA1A, HSPA1B, HSPBP1, HSPE1, HVCN1, IBA57, ICAM4, ICE2, ID1, IDNK, IDUA, IER2, IER5, IFFO1, IFI27, IFIT1, IFIT2, IFIT3, IFNAR1, IFT172, IFT25, IFT88, IGFLR1, IGSF23, IKBKB, IKBKE, IKBKG, IKZF1, IKZF2, IL10RB, IL16, IL17RA, IL18BP, IL1B, IL2, IL20RB, IL21R, IL27RA, IL2RG, IL36R, IL7R, ILF3, INAFM1, ING4, INPP1, INPP5A, INPP5B, INPP5F, INPP5K, INSR, IP6K1, IPCEF1, IPO4, IQCB1, IQCC, IQCE, IQSEC1, IRF1, IRF2, IRF2BP1, IRF2BP2, IRF2BPL, IRF7, IRF8, IRF9, IRGM, IRGQ, ISG15, ISG20, ISOC1, ITCH, ITGA6, ITM2A, ITM2B, ITPK1, ITPKB, ITPR2, ITPR3, ITPRIP, ITSN2, IVD, IZUMO4, JADE2, JAG2, JAK1, JAKMIP1, JMJD4, JUNB, JUND, KANSL1, KANSL1L, KAT2A, KAT6A, KAT6B, KAT8, KBTBD11, KCNA3, KCNC1, KCNJ8, KCNN4, KCTD1, KCTD12, KCTD2, KCTD7, KDM3B, KDM4B, KDM4C, KDM5B, KDM6B, KDM7A, KEAP1, KEL, KHDRBS3, KIDINS220, KIF1B, KIF21B, KIF3A, KIF3B, KIF3C, KIF7, KIFC2, KIZ, KLC4, KLF13, KLF16, KLF2, KLF3, KLF4, KLF6, KLHDC2, KLHL11, KLHL17, KLHL2, KLHL22, KLHL24, KLHL25, KLHL26, KLHL3, KLHL36, KLHL42, KLHL6, KLHL8, KLK8, KMT2A, KMT2C, KMT2D, KMT5B, KNOP1, KRABD3, KRCC1, KREMEN1, KTI12, L2HGDH, L3MBTL3, LACTB2, LAD1, LAMTOR2, LANCL1, LAPTM4B, LATS2, LBH, LCMT2, LDB1, LDLR, LDLRAD4, LDLRAP1, LEMD2, LENEP, LENG1, LENG9, LEPROT, LEPROTL1, LETM2, LFNG, LGALS4, LGALS8, LGALS9, LHFPL3, LIG4, LIMD2, LIME1, LIMK1, LIMK2, LIMS1, LIN37, LIPE, LIPT2, LMAN2L, LMBR1L, LMO4, LPAR6, LRATD2, LRCH1, LRCH3, LRIF1, LRP5, LRP6, LRRC1, LRRC14, LRRC20, LRRC23, LRRC24, LRRC42, LRRC61, LRRC71, LRRC8A, LRRC8B, LRRC8C, LTB, LY6K, LY6S, LY75, LY86, LYRM7, LYSMD4, LYST, LZTS1, MACF1, MACROD1, MADD, MAF1, MAFF, MAFK, MALT1, MAML1, MAML2, MAN1C1, MAN2A2, MAP1LC3A, MAP1LC3B, MAP3K1, MAP3K10, MAP3K3, MAP4K2, MAP4K3, MAP4K4, MAP4K5, MAP7, MAPRE3, MARCKS, MARF1, MARK2, MARK4, MARVELD1, MASP2, MAST3, MAT2A, MAU2, MBD3, MBD5, MBNL1, MBOAT4, MBP, MCAT, MCCC2, MCEE, MCFD2, MCL1, MCOLN1, MCOLN3, MCRIP1, MCRIP2, MCUR1, MDC1, MDM4, MDP1, MECP2, MED12, MED13L, MEF2A, MEF2B, MEF2D, MEIS3, MEN1, MEPCE, MESD, METAP1D, METTL13, METTL16, METTL22, METTL23, METTL27, METTL8, METTL9, MFSD12, MGA, MGAT4A, MGAT5, MGRN1, MGST3, MIB2, MICAL3, MICALL1, MICOS10, MIDEAS, MIDN, MIGA1, MIMS2, MINDY1, MINDY2, MINPP1, MIPOL1, MKNK1, MLH3, MLLT10, MLLT6, MLYCD, MNDA, MOB3A, MOB3B, MOB3C, MOCS1, MON1A, MON2, MORN3, MOSMO, MPND, MPPE1, MPST, MR1, MRC1, MRM1, MRM2, MRM3, MROH1, MRPL30, MRPL34, MRPL38, MRPL49, MRPS28, MRPS6, MRRF, MRTFA, MS4A1, MSANTD2, MSI2, MSL2, MSMP, MSRA, MSRB2, MTA3, MTMR12, MTMR3, MTMR4, MTO1, MVB12B, MX2, MXD4, MYB, MYBBP1A, MYC, MYCBP2, MYL12B, MYLIP, MYO1D, MYO9B, N4BP2, N4BP2L1, NAA25, NAAA, NABP1, NAGA, NAGLU, NAIF1, NANOS1, NAPSA, NARF, NCK1, NCK2, NCKAP5L, NCLN, NCOA3, NCOA6, NDRG2, NDRG3, NDUFAF4, NDUFB4, NEDD9, NEIL1, NEMP2, NENF, NEURL3, NEURL4, NFAM1, NFE2L1, NFE2L2, NFIC, NFKBIA, NFKBID, NFU1, NFYA, NHLRC3, NIN, NIPA1, NIPAL1, NIPAL3, NLE1, NLK, NLRC3, NLRC5, NMB, NME2, NMNAT2, NOC2L, NOD1, NOMO1, NOP10, NOP2, NOTCH2, NPB, NPFF, NPRL2, NQO1, NR1D2, NR2C1, NR2C2, NR2F6, NRBP1, NRIP1, NRROS, NSD1, NSD3, NSDHL, NSG2, NSMCE1, NT5C2, NTHL1, NTPCR, NUAK2, NUCB2, NUDT14, NUDT16, NUDT18, NUMA1, NUMB, NXPE2, NXPE3, OAS2, OASL, OGFOD3, OLIG3, OOSP1, OPA3, OPTN, ORAI1, ORAI2, ORM2, ORMDL1, ORMDL3, OS9, OSBPL11, OSBPL7, OSTF1, OSTM1, OTUD1, OTULINL, OVGP1, OXLD1, OXR1, P2RY10, P4HA1, PABIR1, PACS1, PACS2, PAIP1, PALM3, PAM, PAN3, PANK4, PAPSS1, PAQR7, PARP10, PARP11, PARP14, PARP16, PARP3, PARP4, PARP6, PARP8, PBX2, PBXIP1, PCBP1, PCBP3, PCCA, PCED1B, PCGF6, PCMTD1, PCMTD2, PCNX1, PCNX3, PCP4L1, PCYOX1, PDCD11, PDCD4, PDE3B, PDE4B, PDE4D, PDE4DIP, PDE5A, PDE6D, PDE7A, PDLIM5, PDP2, PDRG1, PDZD4, PEAK1, PECR, PELI1, PEMT, PEPD, PER1, PER2, PET100, PET117, PEX10, PEX11B, PEX11G, PEX26, PEX3, PEX6, PFDN5, PFKFB2, PFKFB4, PGAM2, PGAM5, PGAP3, PGPEP1L, PHB1, PHC1, PHETA1, PHETA2, PHF1, PHF10, PHF2, PHF20, PHF20L1, PHF21A, PHF23, PHF3, PHLDB3, PHPT1, PHTF2, PHYHD1, PI4KB, PIANP, PIAS1, PIAS2, PIGH, PIGP, PIGU, PIGV, PIGW, PIGX, PIK3CD, PIK3R1, PIK3R3, PIK3R5, PIKFYVE, PIM2, PIM3, PIN1, PINK1, PIP4K2A, PIP5K1A, PIP5K1B, PIP5K1C, PISD, PITPNC1, PITPNM1, PJA1, PJA2, PKD1, PKN1, PLA2G4A, PLA2G4B, PLA2G5, PLCB2, PLCB4, PLCG1, PLCL2, PLCXD2, PLD3, PLD4, PLEKHA6, PLEKHA7, PLEKHG2, PLEKHM1, PLEKHM2, PLEKHN1, PLEKHO2, PLIN2, PLP1, PLPP6, PLXNA3, PMEL, PNPLA7, PNRC1, POGZ, POLD4, POLR1B, POLR1G, POLR3GL, POLR3H, POMT1, POU6F1, PPA2, PPAN, PPARD, PPARGC1B, PPCDC, PPDPF, PPIL3, PPM1F, PPM1H, PPM1K, PPM1L, PPOX, PPP1R10, PPP1R15A, PPP1R16B, PPP1R3B, PPP1R3F, PPP1R9B, PPP2R5B, PPP2R5E, PPP3CC, PPP6R2, PPRC1, PPTC7, PRAM1, PRAMEF8, PRDM11, PRDM15, PRDM2, PRDM9, PRELID2, PRICKLE3, PRKACA, PRKACB, PRKCA, PRKCE, PRKCH, PRKCQ, PRKD2, PRKD3, PRKRA, PRMT2, PRMT3, PRPF40B, PRPS2, PRR12, PRSS2, PRSS50, PRSS53, PRTN3, PRXL2B, PRXL2C, PSAP, PSD4, PSKH1, PSME2, PSMG4, PTDSS2, PTGER1, PTGR3, PTK2B, PTPN14, PTPN18, PTPN6, PTPRA, PTPRF, PTTG1IP, PUM1, PUS3, PUS7, PWP2, PWWP2A, PXK, PXMP4, PXYLP1, PYGM, PYHIN1, PYM1, QDPR, QPCT, QPRT, QTRT2, RAB11FIP1, RAB11FIP3, RAB11FIP4, RAB2B, RAB32, RAB33B, RAB37, RAB3D, RAB40C, RAB4A, RAB5B, RAB5C, RABAC1, RABGAP1L, RACK1, RAD23A, RAD52, RAD9B, RAI1, RALB, RALGAPB, RALGPS1, RAMP3, RAPGEF2, RAPGEF4, RAPGEF6, RARA, RARRES2, RASA2, RASA3, RASAL3, RASGRF2, RASGRP1, RASGRP4, RASSF2, RASSF5, RBBP9, RBL2, RBM5, RBMS1, RBMXL1, RCBTB2, RCC1L, RCCD1, RCL1, RCN2, RCOR1, RCOR2, RCOR3, RCSD1, RDH13, RDH14, RELT, RENBP, RETREG3, RETSAT, REXO4, RFFL, RFTN2, RFX2, RFX3, RFX5, RFX7, RGL2, RGP1, RGS11, RGS14, RGS2, RGS3, RHBDD1, RHEBL1, RHOH, RIC8B, RIGI, RIN3, RINL, RLN3, RNASEK, RNASEL, RNF111, RNF114, RNF123, RNF13, RNF14, RNF144A, RNF145, RNF166, RNF167, RNF169, RNF31, RNF38, ROMO1, RORC, RPL10, RPL12, RPL13, RPL14, RPL15, RPL18, RPL18A, RPL22, RPL22L1, RPL23, RPL31, RPL32, RPL34, RPL35, RPL35A, RPL36A, RPL37, RPL37A, RPL38, RPL39, RPL6, RPL7, RPL8, RPLP0, RPLP1, RPLP2, RPP38, RPRD2, RPS10, RPS11, RPS14, RPS15, RPS15A, RPS16, RPS19, RPS20, RPS21, RPS24, RPS25, RPS26, RPS27, RPS3, RPS4X, RPS5, RPS6KA1, RPS7, RPS8, RPS9, RPSA, RRAD, RRAGD, RRAS, RRAS2, RRP9, RSBN1, RSRP1, RTCB, RTL6, RTN4RL1, RTP4, RUNDC3B, RUNX1, RUSC1, RWDD3, RXRB, S100PBP, S1PR1, S1PR4, SAG, SAMD9L, SAP25, SARAF, SASH3, SAT1, SAYSD1, SBF1, SBK1, SCAI, SCAMP1, SCAP, SCAPER, SCARB2, SCP2, SCRN2, SDC1, SDCCAG8, SDHAF3, SEC11A, SEC22C, SECISBP2L, SELENBP1, SELENON, SELENOO, SELENOW, SELPLG, SEMA4A, SEMA4F, SENP7, SERF2, SERINC4, SERINC5, SERPINI1, SERTAD1, SERTAD2, SESN3, SETD1B, SETD7, SETX, SEZ6L2, SFI1, SFN, SFT2D2, SFXN2, SFXN3, SGK1, SGMS1, SGSH, SH2B1, SH2B3, SH2D3C, SH3BGRL2, SH3KBP1, SH3TC2, SHISA5, SHOC2, SHPK, SIAH1, SIDT1, SIK1, SIKE1, SIL1, SIPA1L1, SIPA1L3, SIRPA, SIRT5, SIT1, SKAP1, SKAP2, SKI, SLC11A2, SLC12A9, SLC17A9, SLC22A17, SLC25A21, SLC25A27, SLC25A45, SLC26A1, SLC26A11, SLC26A6, SLC27A1, SLC27A6, SLC28A2, SLC29A3, SLC2A9, SLC35A5, SLC35D2, SLC35D4, SLC35F6, SLC35G1, SLC36A1, SLC37A1, SLC37A3, SLC38A9, SLC39A11, SLC39A3, SLC40A1, SLC41A1, SLC43A1, SLC44A1, SLC44A2, SLC45A4, SLC46A3, SLC50A1, SLC66A2, SLC8B1, SLC9A8, SLFN5, SLX9, SMAD4, SMAD5, SMAD7, SMAP2, SMARCA2, SMC4, SMCR8, SMG1, SMIM11, SMIM12, SMIM13, SMIM14, SMIM19, SMIM5, SMIM8, SMOX, SMPD1, SMPDL3A, SMURF1, SMURF2, SMYD3, SNAI1, SNAP47, SNAPC4, SNRK, SNTB1, SNX29, SNX30, SNX33, SNX9, SOCS1, SOCS5, SORL1, SOS1, SP100, SP110, SP4, SPACA1, SPART, SPATA1, SPATA13, SPATA6, SPECC1L, SPEN, SPHK2, SPI1, SPICE1, SPRYD4, SPTBN1, SREBF2, SRGN, SRPK2, SRSF12, SSBP2, SSH2, ST3GAL1, ST3GAL3, ST3GAL5, ST8SIA6, STAMBPL1, STARD3, STAT1, STAT2, STAT6, STIM1, STK10, STK17B, STK25, STK38, STK4, STOML1, STX16, STX1A, STX4, STX7, STXBP1, SUFU, SUGP2, SUN2, SUOX, SUSD1, SUSD2, SV2A, SYNE1, SYNJ2, SYNJ2BP, SYNRG, SYTL1, TADA2B, TAF1C, TAF4B, TAF7, TAGAP, TAGLN, TANC1, TAOK2, TAOK3, TAPBPL, TAPT1, TASOR, TASOR2, TBC1D1, TBC1D10C, TBC1D14, TBC1D17, TBC1D19, TBC1D20, TBC1D22B, TBC1D2B, TBC1D8, TBC1D8B, TBC1D9B, TBCEL, TBL1X, TBX6, TCAIM, TCEAL8, TCEANC2, TCF12, TCF20, TCN2, TCOF1, TCP11L2, TCTA, TCTN1, TDRKH, TEC, TECPR1, TEF, TEN1, TENT5A, TENT5C, TERF2, TESC, TESK1, TESPA1, TET3, TEX261, TFCP2, TGFBI, TGFBR1, TGFBR2, TGIF2, TGM2, TGOLN2, THADA, THAP11, THAP3, THEM6, THEMIS, THTPA, THUMPD2, THY1, TIAM1, TIMM10, TIMM21, TIPARP, TIPE1, TIPE2, TK2, TLE1, TLR1, TLR6, TM6SF1, TM7SF2, TMC6, TMC8, TMCC1, TMEM106C, TMEM120B, TMEM127, TMEM129, TMEM147, TMEM167B, TMEM176A, TMEM18, TMEM185B, TMEM186, TMEM216, TMEM229B, TMEM230, TMEM260, TMEM38B, TMEM41A, TMEM42, TMEM50A, TMEM59, TMEM60, TMEM63A, TMEM63B, TMEM64, TMEM71, TMEM80, TMEM9B, TMOD4, TMX3, TNFAIP3, TNFRSF13B, TNFRSF14, TNFRSF17, TNFRSF18, TNFRSF1A, TNFRSF25, TNFSF10, TNIK, TNK1, TNK2, TNNT3, TNRC18, TNRC6B, TNRC6C, TNS1, TOB1, TOB2, TOM1L1, TOM1L2, TOR4A, TP53, TPCN1, TPP1, TPRA1, TPRG1L, TPST2, TPT1, TRAF3IP3, TRAF5, TRAPPC12, TRAPPC6A, TREML1, TRERF1, TRIM11, TRIM14, TRIM21, TRIM26, TRIM3, TRIM33, TRIM44, TRIM56, TRIM62, TRIM65, TRIM8, TRIP6, TRMT1, TRNP1, TRPC4AP, TRPM4, TSACC, TSEN2, TSLIG3C, TSNAX, TSPAN13, TSPAN14, TSPAN3, TSPAN5, TSPO, TSPO2, TSPYL1, TSPYL2, TSPYL4, TSR1, TSR2, TTBK2, TTC13, TTC17, TTC27, TTC38, TTF1, TTYH3, TUBA1A, TUBA4A, TUBB6, TUG1, TUSC1, TUSC3, TUT1, TUT7, TWF2, TWNK, TXK, TXN2, TXNDC15, UBA7, UBAC2, UBALD1, UBASH3B, UBC, UBE2D1, UBE2H, UBE2R2, UBE2W, UBE3D, UBL4A, UBOX5, UBTD1, UBXN11, UBXN6, UCKL1, UCP2, UFSP1, UGCG, ULK2, ULK3, UQCC5, URB1, UROS, USE1, USP11, USP12, USP18, USP2, USP20, USP21, USP24, USP32, USP35, USPL1, UST, UTP20, UTP25, UTRN, UVRAG, UVSSA, VAMP1, VAMP5, VANGL2, VAPB, VAV3, VCAM1, VCPIP1, VEGFB, VEZF1, VGLL4, VKORC1, VMAC, VOPP1, VPS13D, VPS26C, VPS37B, VRK3, VWA5A, WASHC3, WBP1, WBP1L, WDFY2, WDR13, WDR20, WDR4, WDR41, WDR43, WDR45, WDR46, WDR6, WDR73, WDR74, WDR81, WDR89, WDTC1, WFIKKN1, WHAMM, WHRN, WIPI1, WIZ, WLS, WSCD2, XAF1, XPA, XPC, XYLT2, YEATS2, YJU2B, YPEL3, YPEL5, ZBP1, ZBTB12, ZBTB18, ZBTB2, ZBTB21, ZBTB24, ZBTB33, ZBTB38, ZBTB40, ZBTB9, ZC3H6, ZC3HAV1, ZC4H2, ZCCHC12, ZCCHC7, ZDHHC1, ZDHHC14, ZDHHC15, ZDHHC17, ZDHHC20, ZDHHC23, ZDHHC24, ZDHHC9, ZEB1, ZER1, ZFAND3, ZFHX2, ZFP1, ZFP30, ZFP36, ZFP36L1, ZFP36L2, ZFTRAF1, ZFYVE1, ZFYVE27, ZGPAT, ZHX2, ZHX3, ZKSCAN3, ZKSCAN7, ZKSCAN8, ZMAT1, ZMYM2, ZMYM6, ZMYND11, ZMYND8, ZNF148, ZNF260, ZNF276, ZNF292, ZNF394, ZNF512B, ZNF638, ZNFX1, ZNRF2, ZNRF3, ZSCAN10, ZSCAN18, ZSCAN2, ZSCAN20, ZSCAN26, ZSCAN29, ZSWIM6, ZSWIM8, ZXDC, ZYG11B

Column: pone.0272017.s003.xlsx-Day4_1_3_Bottom_B-EPSTI1
Caption: to regulate them. A full list of genes for each path is provided in **S3**  Tables of genes in each path of the Adrb2+/+ SMARTS model.(XLSX)  Click here for additional data file
Genes (958): ABCA2, ABI2, ABRACL, ACOT7, ACSBG1, ACTG1, ADAM15, ADAM17, ADAM8, ADAM9, ADAMTS14, ADAP1, ADORA2A, AFMID, AHR, AICDA, AIFM1, ALCAM, ALMS1, ALPL, ALYREF, AMDHD2, ANKLE1, ANKRD35, ANLN, ANXA4, ANXA6, AP1S2, APAF1, APLP1, AR, AREG, ARF4, ARHGAP11A, ARHGAP19, ARHGAP26, ARHGAP33, ARL4D, ARL5B, ARMC7, ARPC4, ARSB, ASB1, ASF1B, ASPM, ATAD2, ATAD5, ATF6, ATL3, ATP10A, ATP2B1, ATP8B2, ATP8B4, ATRNL1, ATXN1, AURKA, AURKB, AXL, B3GAT2, B3GNT5, B4GALT5, B9D1, BARD1, BATF, BATF3, BCAT1, BCL2L1, BIRC5, BLM, BLMH, BORA, BRCA1, BRCA2, BRD9, BRIP1, BSCL2, BUB1, BUB1B, C1QTNF6, CABYR, CACNG8, CAPG, CAPN12, CAPN2, CARHSP1, CASP3, CASP7, CASTOR1, CCDC34, CCDC50, CCDC85C, CCHCR1, CCNA2, CCNB1, CCNB2, CCNC, CCNE1, CCNE2, CCNF, CCP110, CCRL2, CD160, CD200, CD244, CD274, CD28, CD38, CD44, CD47, CD48, CD68, CD80, CD82, CD83, CD86, CDC20, CDC25B, CDC25C, CDC42, CDC42EP3, CDC45, CDC6, CDCA2, CDCA3, CDCA5, CDCA7, CDCA8, CDK1, CDK2, CDK6, CDKN1A, CDKN2C, CDKN3, CDYL, CEBPA, CELF1, CEMIP2, CENPA, CENPE, CENPF, CENPH, CENPI, CENPK, CENPL, CENPM, CENPN, CENPP, CENPW, CEP170B, CEP55, CEP89, CERCAM, CERKL, CERS4, CHAF1A, CHAF1B, CHD7, CHEK1, CHIT1, CHPT1, CHRNE, CHST11, CHST12, CHST2, CHSY1, CHTF18, CIBAR1, CIT, CKAP2, CKAP2L, CKS1B, CKS2, CLDN25, CLDND2, CLIC4, CLN3, CLSPN, CMKLR1, CMTM7, CNRIP1, COA4, COA6, COBLL1, COQ10B, COQ7, COX17, COX7A1, CPD, CPEB2, CPNE3, CREM, CRIP1, CRIP2, CRMP1, CROT, CRTAM, CRYBB1, CRYBG2, CRYBG3, CSF1, CSRP2, CST7, CTNNBIP1, CTSD, CTSW, CX3CR1, CXCL10, CXCR6, CYFIP1, CYP51A1, CYSLTR2, DBF4, DCTPP1, DCXR, DDX28, DENND1B, DENND4A, DENND5A, DEPDC1, DEPDC1B, DGAT1, DGKH, DHFR, DHRS1, DHRS3, DKKL1, DLGAP5, DMRTA1, DNA2, DNAJC1, DNAJC15, DNAJC4, DNMT1, DNPH1, DOCK5, DPH3, DSCC1, DSN1, DSP, DSTN, DTL, DTX4, DUSP14, DUSP4, DUSP5, DUSP8, DUT, E2F1, E2F2, E2F3, E2F7, E2F8, ECT2, EEA1, EGFL7, EHBP1L1, EHD4, EID3, ELMO1, EMC8, EME1, EML3, ENDOD1, ENHO, ENKD1, ENTPD1, EPAS1, EPCAM, ERBB2, ERBB3, ERCC6L, ERRFI1, ESCO2, ESPL1, EVI2A, EVI2B, EXO1, EZH2, F2R, F2RL2, F2RL3, FAM110A, FAM81A, FANCA, FANCD2, FANCF, FANCG, FARP1, FBXL2, FBXO27, FBXO3, FBXO30, FBXO44, FBXO48, FBXO5, FBXW7, FBXW8, FCGR2B, FCHO2, FEN1, FGF13, FHIP1B, FHL2, FIGNL1, FKBP5, FNDC9, FOXM1, FRMD4B, FRRS1, FSBP, FSTL3, FUCA2, FUNDC2, FURIN, FUT7, FUT8, FYN, FZD5, GABARAPL1, GADD45B, GADD45G, GALE, GALR3, GAS7, GATA3, GBP3, GCAT, GCH1, GCNT2, GDF11, GDPD5, GEM, GFOD1, GGH, GINS1, GINS2, GLIPR2, GMNN, GNA15, GNG2, GNPDA1, GNPTAB, GOLM1, GOT1, GPD2, GPR160, GPR171, GPR183, GPR25, GPR55, GPR68, GPRIN3, GRAMD1B, GRAMD2B, GRB7, GSAP, GSPT2, GSR, GTF2E2, GTSE1, GZMM, H1-0, H1-2, H1-3, H1-4, H1-5, H2AC15, H2AJ, H2AX, H2AZ1, H4C16, H4C4, H4C9, HASPIN, HAUS2, HAVCR2, HCCS, HDAC6, HDHD2, HELLS, HGSNAT, HIC1, HIF1A, HIP1R, HK2, HMGB2, HMGN5, HMMR, HMOX1, HNRNPD, HNRNPLL, HPS6, HRH2, HRH4, HS3ST3B1, HSF4, ICAM1, ID2, IDE, IER3, IER5L, IFFO2, IFI30, IFIH1, IFITM1, IFITM10, IFNGR1, IFRD1, IGF2R, IKZF3, IL10RA, IL12RB1, IL12RB2, IL15RA, IL18, IL2RA, IL2RB, IL3RA, ILDR1, IMPA2, IMPACT, INCENP, INPP4A, INPPL1, INSL6, IPO5, IQGAP2, IQGAP3, IRAG2, IRAK1BP1, IRAK2, IRF4, ITGA3, ITGA4, ITGAL, ITGB2, JAML, JDP2, KATNB1, KCNK7, KCTD17, KIF11, KIF14, KIF15, KIF18A, KIF18B, KIF20A, KIF20B, KIF22, KIF23, KIF2C, KIF4A, KIFC1, KLF10, KLRD1, KLRG1, KNL1, KNSTRN, KNTC1, KSR1, L1CAM, LAMC1, LAMP2, LAMTOR5, LANCL2, LANCL3, LARS2, LAX1, LCLAT1, LGALSL, LIG1, LITAF, LMNA, LMNB1, LMTK3, LPAR5, LPCAT4, LPGAT1, LPIN2, LPXN, LRR1, LRRC28, LRRC57, LRRC8D, LTK, LY6E, LYPLA1, LYRM1, MAD2L1, MAF, MAFG, MAGOHB, MAN2A1, MAP2K3, MAP3K8, MAPK6, MAPKAPK3, MARVELD2, MASTL, MBNL3, MCM10, MCM3, MCM4, MCM5, MCM6, MCM7, MCM8, MCOLN2, MCUB, MDFIC, MED27, MED28, MELK, METRNL, MFSD2A, MID1IP1, MINDY3, MIS18BP1, MKI67, MLF1, MLKL, MMP10, MMS22L, MNS1, MOCOS, MPP2, MPZL3, MRPL57, MRPS14, MSC, MSH5, MT3, MTBP, MTFR2, MTHFD2, MUC1, MX1, MXD1, MXD3, MYBL2, MYL4, MYL6B, MYO1B, MYO1F, MYO1G, MYO5A, N4BP1, NASP, NAT2, NBEAL2, NCAPD2, NCAPG, NCAPG2, NCAPH, NCCRP1, NCF4, NDC80, NEBL, NEIL3, NEK2, NEK6, NEK7, NEURL1B, NF2, NFAT5, NFATC2, NFIL3, NFKB2, NFKBIE, NFKBIZ, NHSL2, NINJ1, NKG7, NMRAL1, NPTN, NPW, NQO2, NR4A1, NR4A2, NR4A3, NRARP, NRBP2, NRM, NSD2, NSL1, NSMAF, NSMF, NT5DC2, NT5E, NTNG2, NUDT4, NUF2, NUSAP1, OAF, OAS3, ODF2, OGT, OIP5, OPLAH, ORC1, ORC6, OSBPL5, PALM, PAQR4, PARPBP, PASK, PBK, PBX3, PCBP4, PCGF2, PDE1B, PDGFB, PEAR1, PERP, PFDN4, PFKP, PHF19, PHF21B, PHLDA1, PIAS3, PIDD1, PIF1, PIM1, PIMREG, PKIG, PKMYT1, PLAAT3, PLAC8, PLCD1, PLEKHB2, PLEKHG3, PLK1, PLK3, PLK4, PLOD2, PLSCR1, PLXDC1, PLXDC2, PLXNC1, PMAIP1, PMCH, PMF1, PMM1, PMVK, POC1A, POGK, POGLUT3, POLA1, POLE, POLM, POLQ, POPDC2, POU2F2, PPA1, PPHLN1, PPIL1, PPP1R12A, PRC1, PRDX4, PREP, PREX1, PRF1, PRIM1, PRIM2, PRKAB2, PRKCG, PRKX, PRR11, PRR13, PRR5, PRSS16, PRUNE1, PRXL2A, PSAT1, PSD, PSRC1, PTGER2, PTGER4, PTMS, PTPN13, PTPN22, PTPN3, PTPN4, PTPRE, PTPRJ, PTTG1, PVR, PXMP2, PYCARD, QRFP, RAB19, RAB27A, RAB29, RAB8B, RACGAP1, RAD51, RAD51AP1, RAD51C, RAD54B, RAD54L, RALGDS, RAP2A, RAPH1, RASD1, RASGEF1B, RASL11A, RBBP8, RCC1, RDM1, RECK, RECQL4, REEP5, REL, RET, RFC3, RFC4, RFC5, RFWD3, RHBDF2, RHBDL1, RHOC, RILPL2, RIPK3, RIPOR2, RIPOR3, RNASEH2B, RNF138, RNF19B, RNF216, RNF39, RNF43, RNPEP, ROM1, RPA2, RRM1, RRM2, RUMY1, RXRA, S100A10, S100A11, S100A13, S100A8, S100A9, S1PR2, S1PR5, SACK1D, SAMD3, SAMHD1, SAPCD2, SCD5, SCPEP1, SDCBP2, SDF2L1, SEC24D, SELENOM, SEMA7A, SERF1A, SERP2, SGO1, SGO2, SH2D1A, SH2D2A, SH3BGRL, SH3BGRL3, SHCBP1, SHMT1, SIVA1, SKA1, SKA3, SKP2, SLAMF1, SLAMF6, SLBP, SLC12A6, SLC15A3, SLC20A1, SLC22A15, SLC24A5, SLC25A13, SLC25A24, SLC25A33, SLC25A53, SLC27A4, SLC29A4, SLC2A3, SLC35D3, SLC35E4, SLC39A4, SLC43A3, SLC4A7, SLC66A3, SLC68A1, SLC9A5, SLC9A7, SLC9A9, SLCO3A1, SLCO4A1, SLFN12, SMAD3, SMAP1, SMC2, SMIM24, SMIM3, SMTN, SMYD1, SNAI3, SNTB2, SNX18, SOAT2, SOCS2, SOCS3, SOS2, SOWAHC, SPAG5, SPC24, SPC25, SPDL1, SPRY1, SPRY2, SRCIN1, SSH1, ST14, ST3GAL4, ST3GAL6, ST7, STARD10, STARD3NL, STARD4, STIL, STK32C, STK39, STMN1, STMN2, STX11, SUB1, SUCO, SULT2B1, SUSD3, SWAP70, SYCE2, SYCP3, SYNE3, SYTL2, TACC3, TAFA3, TAMALIN, TANK, TBC1D2, TBC1D7, TBKBP1, TBL1XR1, TCF19, TCIRG1, TEX15, TEX9, TFEB, TGIF1, THEMIS2, THOP1, TICRR, TIGIT, TIPIN, TJP2, TK1, TKTL1, TLCD3A, TMBIM1, TMED5, TMEM101, TMEM154, TMEM163, TMEM171, TMEM191C, TMEM198, TMEM237, TMEM37, TMEM65, TMEM97, TMPO, TMSB4X, TNF, TNFAIP8, TNFRSF13C, TNFRSF1B, TNFRSF4, TNFRSF8, TNFRSF9, TNFSF11, TNFSF14, TNFSF9, TOP2A, TOPBP1, TOX2, TPI1, TPPP3, TPST1, TPX2, TRAIP, TREX1, TRIM36, TRIM37, TRIM62, TRIM72, TRIP13, TRIP4, TROAP, TRPC1, TRPS1, TSPAN2, TSPAN31, TSPAN4, TSPOAP1, TSTD3P, TTC39B, TTC7B, TTF2, TTK, TUBA1B, TUBB, TUBB4A, TXN, TXNRD1, TYMS, UAP1L1, UBE2C, UBE2S, UHMK1, UHRF1, ULBP1, UNC119, UNC119B, USP48, VAX2, VCL, VIM, VMP1, VPS54, VSIG10L, WDHD1, WDR62, WEE1, XDH, XRCC2, XYLT1, YBX3, YDJC, ZBTB1, ZBTB42, ZBTB7B, ZC3H12A, ZCCHC18, ZEB2, ZFAND2A, ZFP3, ZFP69, ZGRF1, ZWILCH, ZYX

Column: pone.0272017.s003.xlsx-Day4_1_3_Top_G-PGLYRP1
Caption: to regulate them. A full list of genes for each path is provided in **S3**  Tables of genes in each path of the Adrb2+/+ SMARTS model.(XLSX)  Click here for additional data file
Genes (76): ADAM19, AHNAK, ANXA1, ANXA2, ATP2B4, BHLHE40, BSPRY, CASP1, CASP4, CCL3, CCL4, CCL5, CCR2, CCR5, CPNE7, CTLA4, CXCR3, DAPK2, EMP1, ESM1, FASLG, GALNT3, GZMA, GZMB, GZMK, HEATR9, HIP1, HOPX, ICOS, IFNG, IL18R1, IL18RAP, ITGA1, ITGAM, ITGAX, ITGB1, KCNK5, KLRC1, KLRC2, KLRC3, KLRK1, LAG3, LGALS1, LGALS3, LILRB4, MAPRE2, MYADM, NCALD, NIBAN1, NIBAN2, NRP1, OSBPL3, PDCD1, PIK3AP1, PLEK, PPM1J, PRDM1, RAP1GAP2, RGS1, RGS16, RORA, RUNX2, S100A4, S100A6, SERPINB9, SLAMF7, SMPDL3B, SNX10, SYTL3, TBX21, TTC39C, UTF1, WFIKKN2, XCL1, ZBTB32, ZDHHC2
